Paper: PMC11212197
Source: Rummagene, which extracts columns of genes from supplementary tables. Genes are given as human symbols even where the study used another organism, and not in the table's order.

Column: 13000_2024_Article_1519.nxml-Table_1-Unnamed_8
Genes (12): ANPEP CD14 CD19 CD24 CD38 CD4 CD5 CD7 CD8A CR2 MME TFRC
